Source: Rummagene, which extracts columns of genes from supplementary tables. Genes are given as human symbols even where the study used another organism, and not in the table's order.

Genes (12): COL1A1 ACTA2 FMOD DCN BGN LUM ASPN ACAN VCAN TBP YWHAZ GAPDH
Column: oncoscience-01-0634.nxml--Gene
Caption: qBASE+ software (Biogazelle, Zwijnaarde, Belgium). Primers (Biolegio, Nijmegen, The Netherlands) are displayed in Table **1**  Forward and reverse primer sequences for RT-qPCR analysis of mRNA expressionACANACTA2ASPNBGNCOL1A1DCNGAPDHFMODLUMTBPVCANYWHAZ

Paper: PMC4278277
